Paper: PMC7800060
Source: Rummagene, which extracts columns of genes from supplementary tables. Genes are given as human symbols even where the study used another organism, and not in the table's order.

Column: TMDN_1_1167636.nxml--Locus
Genes (11): MT-ATP6, MT-ATP8, MT-CO1, MT-CO2, MT-CO3, MT-ND1, MT-ND2, MT-ND3, MT-ND4, MT-ND5, MT-ND6
